Paper: PMC9724678
Gene lists read by software from the paper's tables and supplementary files (Rummagene). Names were converted to human gene symbols, whatever the organism studied; row order is not kept.

Column: EMBR-23-e55470-s006.xls-Input_cytoscape-PREY
Caption: et al, 2011, we identified 116 high‐confidence T6BP proximal proteins (Fig 6 and Dataset **EV1**)  Dataset EV1  Click here for additional data file
Genes (115): NBR1, HLA-C, VCP, TCP1, CUL3, ITCH, MYCBP2, RNF31, TNFAIP1, PSMA6, RNF126, TNIP1, UBA1, SLC3A2, SND1, ELP1, AAAS, UBA52, P4HA1, PSMC1, PSMC2, TBK1, L1CAM, RNF149, ECPAS, SQSTM1, NDFIP1, CLINT1, RPS27A, RLIM, EIF2A, SMC4, SDCBP, TRAP1, RARS1, CCT3, TGFBR1, PSMD3, STOM, EPHA2, PSMC6, PON2, NOMO2, PSMA7, SMC2, COPB1, USP15, OSMR, TRAF2, ITPR1, ATP1B1, BIRC2, SEC13, PSMC3, ITGB1, HLA-A, GDF15, PRDX4, STAT3, HLA-DRB1, CCT2, UBR2, RPN1, NDC1, SIAH1, PRDX6, ATP2C1, UBR4, ATP2A2, MTPAP, HLA-DQA1, ATP6V0A1, EEFSEC, ASPH, LAPTM4A, HYOU1, STT3B, NSUN2, NEDD4L, HUWE1, PSMB4, UBR1, PARP9, TUBG1, KCTD3, GPRC5A, LIFR, LAMC1, ACSL4, UBL4A, LETM1, AHNAK, MTDH, TBC1D15, OLR1, PLXNB2, RNF115, LMAN1, PSMD4, PSMC5, RANBP9, CD55, RRBP1, ATP5MG, ICAM1, CANX, EPRS1, BAG6, NOTCH2, TFRC, LMAN2, BCAP31, VAPA, GANAB, GET3
